Gene lists read by software from the paper's tables and supplementary files (Rummagene). Names were converted to human gene symbols, whatever the organism studied; row order is not kept.

Genes (20): CPA3 AKAP12 ENPP3 HDC TOMM40 SLC45A3 APOC3 ATG2A CA8 MS4A3 APOA5 HRH4 NTRK1 HERPUD1 GATA2 GCSAML FCER1A LPL CETP MS4A2
Column: 439_2024_Article_2701.nxml-Table_1-Genes

Paper: PMC11485042
